Paper: PMC8267906 (part 1 of 2)
Gene lists read by software from the paper's tables and supplementary files (Rummagene). Names were converted to human gene symbols, whatever the organism studied; row order is not kept.

Column: Table_11.xlsx-Cluster_1-3_Gene_Lists-Unnamed_0
Caption: was performed on each list of DEGs (resulting from pairwise and nested comparisons) ( **Supplementary Data Tables 11**)  _Clusters 1,2,3_Gene lists and Gene ontology analysis  Click here for additional data file
Genes (780): ABCB1 ABCC3 ABCC4 ABCD2 ABI2 ABLIM3 ABRAXAS1 ACACB ACAD8 ACE ACO1 ACVRL1 ADAM19 ADAM28 ADAMDEC1 ADAMTS15 ADAMTS4 ADAMTSL5 ADCY4 ADGRD1 ADGRG6 ADGRL1 ADIPOR1 AFF1 AGO2 AGO3 AGPAT1 AHCTF1 AHDC1 AIFM2 AK4 AK5 AK9 AKR1C1 AKR1C2 AKR1C3 ALOX5 AMER1 ANK2 ANKLE1 ANKRD18B ANKRD36C ANKRD40 ANKRD46 ANKRD50 ANLN ANO6 AP1S1 AP1S2 AP3D1 APBA1 APOL1 APOL2 AQP3 ARFGEF3 ARHGAP18 ARHGAP26 ARHGAP39 ARHGEF17 ARHGEF40 ARID1B ARID2 ARL5B ARMCX1 ARRDC4 ASB13 ASH1L ASIC1 ATE1 ATF7 ATP6V1B2 ATP7B ATP8B1 AVPR2 B3GNT5 B4GALNT1 B4GALT3 BAG3 BCL2 BCL6 BICDL1 BLTP1 BLTP3A BMERB1 BRD3 BTG1 C12orf75 C1QA C1QC C1QL1 C1orf226 C2CD4C C3AR1 CAB39L CACNA1A CACUL1 CADM1 CALCOCO2 CAND2 CARNMT1 CASP7 CASS4 CAV1 CAV2 CAVIN3 CBX2 CCDC125 CCDC169 CCL28 CCNB1IP1 CCNJ CD14 CD164 CD302 CD38 CD44 CD70 CD93 CDC42EP3 CDK18 CDK19 CDK8 CDKN1A CENPF CENPV CERK CFLAR CHD3 CHN2 CHPT1 CHRNA6 CIB3 CIRSR CKM CLASP2 CLCN4 CLDN12 CLDN23 CLIC6 CLMP CLN6 CMKLR1 CMTM4 CNIH4 CNOT6 CNOT6L COL11A2 COL12A1 COL15A1 COL27A1 COMMD2 CORO1B CPE CPLANE1 CRABP1 CREB3L1 CRELD2 CSTB CTPS2 CTTN CYFIP2 CYP19A1 CYP1B1 CYP26B1 CYSTM1 CYTIP DAGLA DBI DBNDD1 DCAF12L1 DCP2 DCUN1D4 DDIT4 DDIT4L DESI2 DHX33 DIPK2A DLAT DLL1 DMRT2 DMTN DNAH10 DNAJC16 DNAJC18 DNASE1L1 DNM1L DOCK7 DOK2 DOLK DRC10 DTNA DUSP4 DUSP5 E2F5 ECEL1 ECI2 EDNRB EEF1A1 EEIG2 EHBP1 EIF3E EIF4B ELOVL7 EML1 EOMES EPAS1 EPHB2 ERAP1 ETS2 EXOC6B EXT1 FAM174B FAM177A1 FAM20C FAM216A FAM222A FAM234B FAM241A FBXO30 FCER1G FCER2 FCGR2B FCGR2C FCMR FER FERMT2 FEZ1 FFAR4 FGD3 FGFR1 FHIP2A FHL2 FMNL2 FNDC3A FOSL1 FOXD4 FOXF1 FRG2 FSCN1 FSCN2 FUCA1 FUCA2 FZD7 G6PD GALNT7 GAS7 GBP2 GCLM GCSH GDF15 GIMAP1 GIMAP4 GIMAP6 GIPR GLMP GNA13 GNA15 GNAQ GNAZ GNG10 GOLGA7B GOLGA8B GPAT3 GPC5 GPR137B GPR183 GPR55 GPR82 GPT2 GPX7 GREB1 GRIN3B GRK3 GSN GUCY1A2 GUF1 HCST HERC1 HERPUD1 HES1 HK3 HLA-A HLA-B HLA-C HLA-F HMGCS1 HMOX1 HMX3 HNRNPA1 HNRNPUL1 HOXB13 HOXB6 HOXB7 HPRT1 HS6ST1 HSD17B12 HSPA4L HSPB7 HSPG2 HTR7 HTRA3 HVCN1 ICAM3 IDI1 IER5 IFI27L2 IGSF1 IGSF9 IL16 IL17RA IL4R ILRUN IMPACT INF2 IPMK IQCE IQCN IRAK3 ISM1 ISYNA1 ITGA6 ITGAM ITGAX ITPR2 ITPR3 JADE1 JADE2 JADE3 JMY KCNQ4 KDELR3 KIF26A KIF3B KIF7 KIRREL1 KITLG KLHL15 KLHL17 KRCC1 L1CAM L3MBTL3 LAMTOR5 LANCL1 LARP1 LBH LCP1 LEPROT LHX2 LILRA1 LILRA2 LILRB3 LINGO3 LIPG LMNA LMX1B LNPEP LONRF1 LPAR2 LPCAT1 LPL LPO LRBA LRG1 LRIF1 LRP1 LRP8 LRRC45 LRRK1 LTB4R LYNX1 LZTS1 MACF1 MACROH2A2 MAFB MAFG MAP3K20 MAPRE2 MAPRE3 MARCKS MARCKSL1 MARVELD1 MBNL3 MCCC2 MCOLN1 MDFI MDGA1 MDN1 ME1 MED12 MEFV MEIOB MEOX2 METRN MFAP4 MFGE8 MGA MIB1 MICAL2 MID2 MITF MLPH MMP17 MPHOSPH6 MRPL36 MS4A3 MS4A7 MSC MSR1 MT1E MT1G MT1M MT1X MT2A MTMR10 MTMR11 MTSS1 MTUS1 MUC1 MYBL1 MYC MYH14 MYO1E MYO7A MYO9A MYOF MYRF MZT1 NBEAL2 NDUFB2 NEFH NEK1 NEU1 NEURL1 NEURL1B NGLY1 NHLRC2 NIBAN2 NIP7 NLE1 NLRC5 NLRP2 NOG NOL4L NPC1 NQO1 NR4A2 NRBF2 NRN1 NRSN2 NSA2 NT5DC2 NTM NTSR1 NUCB2 NUDT16 NUDT4 NXT2 OAT OCEL1 OGA OGFRL1 OSBPL1A OSER1 OSGIN1 OSMR P2RX4 PAM PCDHB6 PCNP PCYOX1 PDCD4 PDE2A PDE9A PDGFA PDK4 PDLIM4 PECAM1 PELI2 PERP PFKFB3 PGD PHACTR1 PHACTR2 PHETA1 PHIP PHLDA1 PHLDA3 PHTF2 PI4K2B PIGR PIK3CG PIR PKN2 PLAUR PLCB1 PLCB3 PLCD3 PLD2 PLD6 PLIN2 PLK2 PLSCR1 PM20D2 POFUT1 POLE2 POLR1A POLR1B POLR1E POU4F2 PPM1M PPP1R14C PPP1R18 PPP1R3F PPTC7 PRAM1 PRCP PRDX6 PREB PRG2 PRKCH PRMT3 PRNP PROCR PRRC2B PRRG4 PRUNE1 PSMB9 PSME3 PTCRA PTGER1 PTGS1 PTK2 PTPN12 PUS7 QSOX1 RAB11FIP2 RAB11FIP5 RAB12 RAB27A RAB3C RAB3IP RAB7B RACK1 RALGAPA2 RARA RASSF4 RAVER2 RBM47 REEP3 RENBP REV3L RFLNB RFX7 RGCC RGS1 RGS16 RGS2 RGS22 RHBDF1 RHBDL3 RHOC RIOK2 RIPOR1 RLIM RMDN3 RND3 RNF157 RNF167 RNF38 RNPEP ROS1 RPAP3 RPL14 RPL23A RPL5 RPL7 RPS14 RPS3 RSPO1 RXFP2 RXRA S1PR2 SACS SAMD15 SATB1 SATB2 SC5D SCAMP1 SCG2 SCUBE1 SDSL SEC61B SECTM1 SEL1L3 SEMA6A SENP2 SERINC5 SERPING1 SESN3 SESTD1 SETD5 SEZ6L2 SF3B3 SH2D3C SH3BGRL3 SH3D19 SH3GLB1 SHISA4 SIGLEC16 SKIDA1 SLAMF7 SLC12A6 SLC12A7 SLC12A8 SLC15A3 SLC25A33 SLC26A6 SLC35A3 SLC35C1 SLC35E2B SLC37A4 SLC38A5 SLC43A1 SLC43A3 SLC48A1 SLC4A7 SLC9B2 SMARCD3 SMC1B SMPD1 SMPD3 SNAI2 SNAPC3 SOCS2 SOX12 SPATC1 SPIN4 SPINT2 SPNS3 SPOCD1 SPTA1 SRD5A1 SRD5A3 SRPRA SRXN1 SSBP2 ST3GAL3 STARD8 STAT3 STING1 STK24 STK39 STOX2 STXBP1 SYCE2 SYDE1 SYDE2 SYN2 SYTL3 TACC1 TANC2 TAP2 TARBP1 TASOR2 TBC1D14 TBC1D5 TBC1D9B TBL1X TBXAS1 TCN1 TET3 TEX15 TFAM TFDP1 TFE3 THSD7A TIGAR TLE1 TLE4 TLE6 TLR1 TLR6 TLR8 TM7SF3 TMC8 TMED10 TMEM109 TMEM119 TMEM121B TMEM150C TMEM200A TMEM237 TMEM54 TMEM64 TMTC4 TMX3 TNFAIP2 TNFRSF11A TNFRSF25 TNNT1 TNXB TOM1 TOM1L1 TOP1MT TOP2B TP53I11 TPST2 TREM2 TRIB2 TRIM65 TRIQK TRPC5OS TRUB1 TSC22D1 TSPAN9 TSPOAP1 TTLL12 TUB TUBB2A TUBGCP4 TUG1 TWIST2 TXNRD1 UBE2E2 UGCG ULK3 UNC5A UNKL USF1 USH1C USP13 UTRN VANGL1 VAT1 VCF1 VPS13B VPS54 VWA5A VWA8 WASF1 WDR12 WDR37 WDR45 WDR6 WDTC1 WLS WNT7B WSB1 WWTR1 XPO5 XPR1 YIPF1 YLPM1 ZC4H2 ZFP69B ZFYVE26 ZFYVE9 ZKSCAN1 ZMYND12 ZNF114 ZNF33B ZNF426 ZNF439 ZNF468 ZNF516 ZNF518B ZNF566 ZNF586 ZNF614 ZNF649 ZNF670 ZNF703 ZNF737 ZNF746 ZNF804A ZNF850 ZNF891 ZNFX1 ZNRF3 ZYX

Column: Table_11.xlsx-Cluster_1-3_Gene_Lists-Unnamed_3
Genes (695): ABCC1 ABCD3 ABHD12 ABRACL ACADVL ACOT4 ACVR2B ADAM15 ADAM9 ADAMTS3 ADAP1 ADARB1 ADAT3 ADGRA2 ADGRA3 ADRM1 AEBP1 AFF2 AFF4 AGRN AGTPBP1 AKAP9 AKIRIN1 ALDH1B1 ALDH2 ALDH5A1 ALG11 ALKBH5 ALPK3 AMOTL1 AMPD3 ANOS1 ANTXR2 ANXA3 ANXA4 ANXA8 AOAH APBB1IP APMAP AR ARHGAP17 ARHGAP44 ARHGAP45 ARHGEF5 ARID5A ARL2 ARL6IP1 ARPC1B ARPIN ARSA ARSG ASGR2 ASPH ATF5 ATN1 ATP1B3 ATP2C1 ATP5F1B ATP6AP1 ATP6V0B ATP6V0D1 ATP6V1C2 ATP8B3 ATP9A AURKB AXL B3GNT7 BAK1 BASP1 BCAR1 BCL2A1 BCR BDP1 BEGAIN BEND4 BICD2 BIVM BLVRA BNIP3L BORCS6 BRI3 BRK1 BST2 BTG3 BUD23 C1orf198 C3orf80 C6orf120 CACNA2D1 CAMK1 CAMK2D CAPG CASZ1 CBS CCDC137 CCDC69 CCL2 CCL23 CCL5 CCNA1 CD1D CD40 CD5 CD52 CD59 CD74 CD86 CD9 CDC42BPB CDCA7L CDH2 CDH23 CDON CDR2L CDYL CDYL2 CENPH CEP290 CEP89 CERS4 CFL1 CGNL1 CHI3L1 CHML CHPF CHST3 CIMAP1B CLINT1 CLPTM1L CNPPD1 CNPY2 CNPY3 CNR1 CNTNAP3B COL18A1 COLGALT1 COPS3 COQ10B CORO1A COTL1 COX10 CRK CRPPA CSF1 CSTA CTDNEP1 CTSA CTSG CUL7 CUX2 CXCR3 CYBRD1 DACT1 DDOST DEFB1 DENND10 DENND1C DIP2A DIXDC1 DLG4 DLGAP4 DLL4 DOCK8 DOP1A DSC3 DST DTX2 DUSP3 DYNLT5 DZIP1 EBF3 EFEMP2 EFNB1 EGR1 EIF4E3 EIF5A ELAPOR2 ELL2 ELMO1 ELP5 EMB ENOSF1 ENOX2 ENPP4 EPHB1 EPHB6 EPPK1 ERMAP ESRRA ETS1 EVI2B F11R F13A1 F2RL3 FAM135A FAM153A FAM161A FAM169A FAM171A1 FAM171A2 FAM181B FANCE FBLN1 FCGRT FCHSD2 FGD4 FGF2 FIGN FKBP14 FLII FLNB FLRT1 FLVCR2 FNBP1 FOSL2 FOXL2 FRAT1 FRAT2 FXR2 FYB1 FYN FZD3 GAB3 GABARAP GAS6 GATM GBP5 GDA GDAP1 GFUS GIPC1 GLRX GNA11 GNG4 GNS GOLGA2 GOLGA8N GOLGA8Q GOLGA8R GPA33 GPC4 GPCPD1 GPR18 GPR27 GPRC5C GPX4 GRN GTF2E2 GZF1 HACE1 HAL HCK HFM1 HGD HHAT HIVEP3 HMCES HMGB3 HNF4G HNMT HOMER3 HOXA13 HPSE HSPA2 ID1 ID2 ID3 IFFO1 IFI27 IFI30 IFI44 IFI44L IFI6 IFIT1 IFIT3 IFNGR2 IFT172 IFT52 IGFBP2 IGSF6 IL10RB IL13RA1 IL21R IL2RB IL31RA INA INAFM2 INSR IRAK2 IRF7 IRF8 IRS2 ISG15 ISOC1 ITGA9 ITGB1BP1 ITGB5 ITGB7 ITPRIP JAG1 JDP2 JPT1 KANK2 KAT6B KCNC3 KCNQ1 KCTD12 KDM2B KDM3A KDM5B KIAA0930 KLF2 KLF5 KLHL23 KREMEN1 LACC1 LAMA3 LAMP1 LGALS12 LGALS9 LHFPL2 LIN7A LIPA LMAN1 LMO2 LMO4 LMTK1 LNPK LPAR1 LRATD2 LRRC8D LSP1 LTK LYN MAGEB2 MAN2B1 MANBAL MAP3K2 MAP3K3 MAPK11 MARCHF1 MASTL MCU MCUB MDFIC MED10 MED26 MED29 MEGF6 MFNG MFSD2A MIDN MIF4GD MILR1 MKRN1 MLST8 MPDU1 MPI MRC2 MRPS6 MS4A14 MS4A4E MSH2 MTHFD2 MTO1 MX2 MXD4 MXRA7 MYADM NAA38 NAAA NAP1L3 NAPRT NAV3 NBPF1 NDRG1 NDST3 NFKBIE NHSL3 NIM1K NLRP12 NLRP3 NPEPPS NPTX1 NPTX2 NPTXR NR2F6 NRBP1 NRROS NTPCR NTRK1 NUAK1 NXF3 NYNRIN OAF OAS1 OCLN OCRL OR2W3 OSBPL3 OTULINL OTX1 P4HA1 PAK6 PALD1 PAQR5 PAX5 PCBP3 PCDHB13 PCDHB5 PCDHGA12 PCDHGC3 PCED1B PCOLCE2 PCSK6 PDE3B PDE7B PDIA4 PEA15 PGAP1 PGAP6 PGF PHF10 PHF23 PHGDH PIK3R3 PIK3R5 PIP4K2A PIP4P1 PITPNM1 PKP2 PLAC8 PLAU PLB1 PLD1 PLD4 PLEKHG4 PLEKHO1 PLOD2 PLOD3 PLS1 PLXDC2 PNP PNPLA3 POGLUT2 POLR3B POPDC3 PPARD PPFIBP1 PPIC PPIP5K2 PPM1L PPME1 PPP1R1C PPP1R27 PPP1R9B PPP2R3A PRDM6 PREX1 PRKAR2B PROC PRR5L PRRC1 PSAP PSAT1 PSD3 PSME2 PSRC1 PTGER4 PTP4A3 PTPN13 PTPRH PTPRJ PTX3 PYCARD PYGL QPRT RAB27B RAB32 RAB3IL1 RANGAP1 RASSF2 RASSF3 RBP4 RCBTB1 RCBTB2 RCSD1 REEP4 RESF1 RFX8 RGL3 RGS10 RHOU RIMKLA RNASE2 RNASE3 RNF130 RNF135 RNF141 RNF149 RNF166 RNF19A RNF212 RNF217 RNF4 RNH1 RPL26 RTL6 RUBCNL RXFP1 SAMD11 SAMHD1 SAP30 SCARB2 SCRN1 SDC2 SEC24D SELENOP SENP3 SEPHS2 SEPSECS SERPINB2 SERPINI1 SESN2 SETBP1 SETD3 SH2D4A SH3BP5 SH3GL1 SHB SHCBP1 SHE SHROOM1 SIGLEC1 SIN3B SIPA1L2 SKA2 SKI SKIC3 SKP2 SLC11A2 SLC12A9 SLC16A13 SLC20A2 SLC23A2 SLC25A19 SLC25A24 SLC25A5 SLC2A10 SLC31A1 SLC33A2 SLC35F1 SLC36A1 SLC43A2 SLC44A1 SLC44A2 SLC46A1 SLC6A8 SLCO4A1 SLX4 SMAD5 SMAD6 SMARCD2 SMCO4 SMG9 SMO SNAI3 SNTB1 SNX11 SNX17 SNX24 SNX3 SP100 SPAG4 SPART SPATA13 SPECC1 SPHK1 SPI1 SRSF12 SSBP3 ST3GAL6 ST8SIA4 STAC STK32C STK35 STMN3 STX10 SYN3 SYNJ2 TAB2 TACC3 TAF5L TAF9B TAGAP TASL TBX15 TCEA3 TCF23 TCHH TCTA TES TEX30 TFEB TFPI TG TGM2 THBS1 TIMP3 TKT TM6SF1 TMED9 TMEM167A TMEM176A TMEM176B TMEM263 TMEM50B TMEM51 TMEM87A TMEM92 TNF TNFRSF10C TNFRSF14 TNFSF13 TNFSF13B TNIK TOLLIP TOX2 TP53BP1 TP53INP2 TRAF3 TRANK1 TRIB3 TRIM14 TRIM21 TRIM22 TRIM58 TRPV2 TSHZ1 TSPYL1 TTC7A TTC9 TUBA1A TUSC2 TWF2 TYMP TYW5 UBAC1 UBXN1 USP12 USP31 USP51 UTP14C VAMP3 VAV1 VENTX VIT WDR35 WDR81 WWC2 WWC3 ZBED3 ZBED6 ZBTB2 ZBTB21 ZBTB38 ZBTB4 ZC3H12D ZDHHC11 ZDHHC17 ZDHHC19 ZDHHC21 ZFP36 ZFP36L2 ZFP92 ZMYM3 ZMYND8 ZNF100 ZNF117 ZNF132 ZNF217 ZNF221 ZNF257 ZNF362 ZNF385A ZNF417 ZNF449 ZNF471 ZNF589 ZNF621 ZNF723 ZNF83 ZNF841 ZNF99 ZSWIM4

Column: Table_11.xlsx-Cluster_1-3_Gene_Lists-Unnamed_6
Genes (463): A2M ABCA5 ABCA7 ABL2 ACOT11 ADA2 ADAMTS9 ADAP2 ADCY1 ADGRG3 ADORA2B AFF3 AIG1 AKAP13 ALOX5AP ALX1 ANGPTL6 ANKH ANKRD18A ANKRD36 ANKRD36B ANPEP ANTXR1 ANXA1 ANXA2 ANXA5 AOC1 AP2S1 APBA2 APLP2 APOC1 ARHGAP10 ARHGAP22 ARHGAP27 ARPC3 ARTN ATL3 ATOSB ATP10A ATP6V0E1 BCL3 BEND3 BEX1 BHLHE22 BIN1 BRSK2 BTG2 C12orf57 C1orf54 C3orf62 CA8 CAMK1D CARHSP1 CASP1 CBX6 CCDC90B CCN2 CCND1 CCNYL1 CCPG1 CCR1 CD101 CD180 CD209 CD244 CD36 CD53 CD84 CEACAM6 CERKL CHCHD3 CHSY1 CKAP4 CLEC10A CLEC12A CLEC4G CLEC7A CLSTN2 CMPK2 CNOT11 CNTN4 COX7C CPD CPVL CSF1R CSF2RA CSPG4 CST3 CTSB CTSK CTSZ CUEDC1 CUL1 CXCR4 CYB5A CYFIP1 DACH1 DCHS1 DCSTAMP DDAH1 DHRS7 DNAJC5B DNASE1 DNASE2 DOCK10 DPP4 DPYD DSC2 DSG2 DTX4 DUSP10 ECM1 EEF1A2 EFHD2 EIF4E2 EMID1 EMILIN2 EPB41L3 EPHA7 EPN1 EPSTI1 EVC EXOC3L2 F3 FABP5 FAM111B FAM163A FAM43A FAR2 FBXL5 FGD2 FGL2 FILIP1L FNBP1L FOS FPR2 FTL GAA GABBR2 GALNT10 GAS2L1 GBE1 GCNT1 GCNT2 GFI1 GFRA2 GK GLIPR1 GLUL GMCL1 GNE GON7 GPR160 GPR65 GPRASP2 GPRASP3 GPX1 GRAMD1B HDAC5 HEATR1 HEXB HIC1 HIVEP2 HK1 HLA-DPA1 HLA-DPB1 HLA-DRA HLA-DRB1 HLA-DRB5 HS3ST3B1 HTATIP2 HUNK IFI16 IFI35 IFNAR2 IFNGR1 IGF1R IGFBP7 IGLON5 IGSF10 IL1RN IL2RG IL6R IL7R ILDR2 INSIG1 IPCEF1 IQGAP2 IRAK1BP1 ITGA4 ITGAL ITGB2 ITM2A ITPKA JCAD JHY KANK1 KBTBD11 KCNC4 KCNG1 KCNK13 KCNK5 KCNMB1 KCNN4 KCNQ5 KCTD15 KCTD17 KDR KIAA0513 KIAA1549 KIF21A KIT KIZ KLF4 KLHL13 KLHL5 KYNU LAIR1 LAMB3 LAMP5 LGR4 LILRB1 LILRB4 LIMK1 LMO7 LPAR6 LPXN LRRC25 LRRC3B LRRC8C LY86 LYZ MAF MAN2B2 MAPK13 MAPK6 MARCHF2 MATK MBLAC2 MCF2 MEIS2 MELTF MEST MGAT4B MICAL1 MIIP MINDY2 MLC1 MLNR MNDA MPEG1 MRAP2 MROH6 MS4A4A MS4A6A MSMO1 MSRB3 MTSS2 MVP MXI1 MYBPH MYO1B NAIP NCAM1 NCAM2 NCF2 NCR3LG1 NDFIP1 NEBL NEGR1 NEUROG3 NEXMIF NGEF NHSL2 NIBAN1 NLRC3 NLRC4 NRP1 NUDT5 NUPR1 OGFR OLIG1 ORAI2 OSCAR P2RY1 P2RY6 PACC1 PADI2 PAG1 PANX2 PAQR7 PAQR8 PARD3 PBXIP1 PCDH7 PDLIM1 PGAP4 PGBD5 PGR PIK3AP1 PIK3CA PKIB PLA2G15 PLAGL1 PLBD1 PLEKHA4 PLEKHG3 PLSCR4 PLTP PLXNA4 PNCK PPCS PPP1R26 PRAG1 PRDM8 PRDX1 PRLR PRSS12 PTCH1 PTGDS PTGR3 PTPN22 PTPN3 PTTG1IP PYGO1 RABGAP1L RABL6 RALGPS2 RELL2 RFTN1 RGS18 RHEX RNF175 RNF24 ROBO1 ROCK2 RPS6KA2 RPS6KA4 RTL10 RUFY4 S100A10 S100A11 S100A4 SAMSN1 SASH1 SCCPDH SDC4 SEMA3F SEMA4A SEMA4D SERINC2 SERPINB8 SERPINE1 SETDB2 SFRP1 SGK1 SGK3 SGPP1 SH2B3 SH2D2A SHMT1 SHOX2 SHROOM4 SHTN1 SIGLEC11 SIPA1L1 SIRPB1 SIX3 SLA SLAMF9 SLC12A2 SLC35D2 SLC37A2 SLC38A1 SLC39A14 SLC39A8 SLC4A4 SLC51A SLC7A11 SMARCA2 SMIM10L2A SMOX SMYD3 SORL1 SORT1 SOX13 SPEF2 SQOR SRGN SRP14 ST14 ST3GAL2 ST8SIA5 STAR STAT4 STX3 SULF2 SVEP1 SVIL SYNGR1 SYNPO2 SYTL1 TBC1D10C TBC1D12 TBC1D2 TBC1D2B TBC1D8 TCF4 TCIRG1 TEAD1 TESC TFEC TGM4 THBD TIFAB TLR2 TLR7 TMED8 TMEM106B TMEM131L TMEM243 TMEM255A TMEM38B TMEM45A TMSB4X TMTC2 TNFRSF10A TNFRSF21 TNFSF10 TNIP2 TPCN1 TPM4 TRAF3IP2 TRERF1 TRIM16 TRPM2 TRPS1 TULP3 UACA UAP1 UBE3C UGT8 UNC119 UNC93B1 USP49 VCAN VIM VSIG4 VWDE WARS1 WT1 XBP1 ZCCHC2 ZNF320 ZNF33A ZNF366 ZNF395 ZNF503 ZNF662 ZNF711 ZNF84 ZNF98 ZSCAN30

Column: Table_10.xlsx-Transcription_Factors-Transcription_Factors
Caption: in multiple cytokines and of NR4A family members ( Figures 7 , 8F and **S10 B, C**)  _Metacore analysis table shNR4A3 (full list)  Click here for additional data file
Genes (238): AEBP1 AHR ARHGAP24 ARNT ARX ATOH1 BACH1 BARX1 BARX2 BATF BAZ1B BBX BCL11B BMAL1 BTG2 CDX1 CDX2 CIC CITED2 CLOCK CREB1 CTCF DACH1 DBP DMBX1 DMTF1 E2F1 E2F3 EBF1 EGFR EGR1 ELF4 ELF5 ELL EPAS1 ERG ETS1 ETS2 ETV4 ETV5 FEZF2 FLI1 FOXC2 FOXD3 FOXD4 FOXF1 FOXF2 FOXG1 FOXI2 FOXK2 FOXM1 FOXO1 FOXO3 FOXP1 FOXP3 FOXR2 GBX2 GCM1 GFI1 GLIS3 GRHL2 GRHL3 GTF2B GTF2I HES1 HES5 HEY1 HIF1A HOXA2 HOXA5 HOXA9 HOXB9 HOXC8 HOXD13 HSF1 HSF4 ID2 IKZF4 IRF1 IRF2 IRF3 IRF4 IRF7 IRF8 IRF9 ISX JDP2 JUN KLF17 KLF4 KLF5 KLF6 KLF7 KLF8 KLF9 LHX2 LHX3 LITAF LMO2 LMX1A LYL1 MBD1 MECOM MEF2A MEF2C MEF2D MEIS1 MITF MTF1 MXD4 MYC MYOD1 MYOG MYRF MYT1 NAB1 NAB2 NANOG NFIA NFIB NFIC NFIL3 NFIX NKX2-1 NKX3-2 NPAS4 NR1H4 NR1I2 NR2C2 NR2F1 NR3C1 NR4A2 NR5A2 NR6A1 NRF1 OLIG2 ONECUT1 ONECUT2 OVOL1 OVOL2 PATZ1 PAX2 PAX3 PAX5 PAX6 PAX7 PAX8 PBX1 POU2AF1 POU2F2 POU4F1 POU4F2 PPARA PPARG PRDM4 PREB PROX1 PTF1A RARA RARG REST RFX1 RFX3 RFX6 RORA RUNX2 RUNX3 RXRA SIX1 SIX2 SIX4 SMAD1 SMAD2 SMAD3 SMAD4 SMAD5 SNAI1 SOCS2 SOX10 SOX11 SOX17 SOX2 SOX3 SOX4 SOX6 SOX9 SP1 SP3 SPI1 SPIB SRF ST18 STAT1 STAT2 STAT3 STAT5A STAT5B STAT6 TAL1 TBX21 TBX3 TBX5 TCEAL7 TCF12 TCF3 TCF4 TEAD1 TEAD2 TEAD4 TFAP2B TFAP4 TFCP2L1 TFE3 TFEB TWIST1 USF1 USF2 VDR VENTX VEZF1 VSX2 WT1 YBX1 ZBED6 ZBTB14 ZBTB16 ZBTB18 ZBTB24 ZEB1 ZFX ZIC2 ZNF207 ZNF263 ZNF300 ZNF37A ZNF431 ZNF768 ZXDA

Column: Table_10.xlsx-Transcription_Factors-Unnamed_9
Caption: in multiple cytokines and of NR4A family members ( Figures 7 , 8F and **S10 B, C**)  _Metacore analysis table shNR4A3 (full list)  Click here for additional data file
Genes (23): AEBP1 BCL3 BTG2 DACH1 EGR1 FOS FOXL2 ID2 IRF7 IRF8 KLF4 KLF5 MAF PAX5 PGR PPARD TCF4 TEAD1 TFEB VENTX VIT WT1 ZBED6

Column: Table_9.xlsx-Transcription_Factors-Transcription_Factors
Caption: feature at all in the top 180 enriched transcription factors in shNR4A3 cells ( **Supplementary Data Tables 9**)  _Metacore analysis table shNR4A2 (full list)  Click here for additional data file
Genes (226): AEBP1 AHR ARHGAP24 ARNT ATOH1 BACH1 BACH2 BARX1 BARX2 BATF BCL11B BHLHA15 BMAL1 BMAL2 BPTF CDX2 CIC CLOCK CREB1 CREB3 CTCF CTCFL CUX1 DACH1 DBP DMRT1 E2F1 E2F5 EBF1 EGFR EGR1 EGR3 EHF ELF1 ELF5 EPAS1 ERG ETS1 ETS2 ETV4 ETV5 FEZF2 FLI1 FOXC2 FOXD3 FOXE1 FOXF1 FOXF2 FOXJ3 FOXK1 FOXK2 FOXM1 FOXN3 FOXO1 FOXO3 FOXO6 FOXP1 FOXP2 FOXP3 FUBP1 GBX2 GFI1 GLIS3 GRHL2 GRHL3 GTF2B HAND1 HES5 HES6 HEY1 HIF1A HMGA2 HOXA2 HOXA5 HOXC9 HOXD13 HSF1 HSF4 ID2 IKZF4 INSM1 IRF1 IRF2 IRF4 IRF8 JDP2 JUN KLF17 KLF2 KLF4 KLF5 KLF6 KLF8 LHX2 LMO2 LMX1A LYL1 MAFG MECOM MEF2A MEF2C MEIS1 MITF MTF1 MYC MYF5 MYOD1 MYOG NANOG NFE2L1 NFE2L3 NFIA NFIB NFIX NFYA NKX2-1 NKX3-2 NPAS4 NR0B1 NR1H4 NR1I2 NR2F1 NR3C1 NR3C2 NR5A2 NRF1 OLIG2 ONECUT1 ONECUT2 OVOL2 PAX3 PAX5 PAX6 PAX8 PBX1 POU2F2 PPARA PPARG PROX1 PTF1A RARA RARG REST RFX1 RFX2 RFX3 RFX5 RFXANK RFXAP RORA RUNX1T1 RUNX2 RUNX3 RXRA RXRB SATB1 SF1 SIX1 SIX2 SIX4 SMAD1 SMAD2 SMAD3 SMAD4 SMAD5 SNAI1 SNAI2 SOX1 SOX10 SOX11 SOX17 SOX2 SOX3 SOX4 SOX6 SOX9 SP1 SP3 SP4 SPDEF SPI1 SPIB SRF STAT1 STAT2 STAT3 STAT5A STAT5B STAT6 TAF1 TAF7L TAL1 TBP TBX18 TBX21 TBX3 TCF12 TCF3 TCF4 TEAD1 TEAD2 TEAD4 TFAP4 TFCP2L1 TFE3 TFEB TLX1 TWIST1 UBTF USF1 USF2 VDR VENTX VEZF1 VSX2 WT1 XBP1 YBX1 ZBED6 ZBTB14 ZBTB16 ZBTB24 ZEB1 ZFX ZNF217 ZNF263
